Source: Rummagene, which extracts columns of genes from supplementary tables. Genes are given as human symbols even where the study used another organism, and not in the table's order.

Genes (11): EGR2, FGD4, GDAP1, MFN2, MPZ, MTMR2, NEFL, PMP22, PRX, SBF2, SH3TC2
Column: awr184.nxml--Gene
Caption: and electrophysiological findings in patients carrying pathogenic mutations are presented in Tables 2 and **3**  Overview of nerve conduction studies in 35 patients with hereditary neuropathy with onset in the first year of lifeAmpCMT1A dupPMP22 exon 4 duplicationEGR2MFN2MPZNEFLPMP22FGD4GDAP1MTMR2PRXSBF2SH3TC2

Paper: PMC3170533
